Gene lists read by software from the paper's tables and supplementary files (Rummagene). Names were converted to human gene symbols, whatever the organism studied; row order is not kept.

Genes (180): ADAMTS1, AGTRAP, ANLN, ARHGEF19, AURKB, B4GALT1, BAIAP2L1, BATF2, CAV1, CCNA2, CD1D, CD34, CD53, CD72, CD74, CD9, CDA, CDCA5, CDH1, CENPH, CENPI, CEP152, CEP55, CES1, CHAF1A, CHMP4C, CHST4, CHTF18, CLDN4, COL16A1, COL1A2, CRIP3, CTHRC1, CXCL12, CXCL6, DAZL, DNMT3L, DOCK2, DPP4, DSCC1, E2F1, EBI3, ELF3, EMX1, EPCAM, EPHA1, ERBB2, ERCC6L, ESCO2, ESPL1, EXO1, F2RL1, FBXO43, FLT3LG, FOXH1, GAPDHS, GJA1, GJC1, GNA14, GPSM3, H1-3, HAPLN3, HAUS4, HERC5, HFE, HLA-DMA, HLA-DPA1, HLA-DPB1, HLA-DQA1, HLA-DRA, HLA-DRB5, HPSE2, HSPA2, HTR1D, ICAM1, ICAM3, ICOSLG, ID1, IFITM2, IKBKE, IL15RA, IL18, IL21R, IL23A, IL6, IQGAP3, IRF4, ITGA5, ITIH5, KDR, KIF11, KIF14, KLK7, LAMC1, LBP, LCK, LCN2, LGR6, LHX8, LYN, MARVELD3, MEI4, MICA, MMP25, MUC5B, MYH14, MYL9, MYO18B, MYOCD, NCR1, NR6A1, OAS3, OSMR, OTOG, P2RY2, PAWR, PCNA, PDCD1, PDE6G, PDPN, PF4, PHLDB2, PIK3CD, PKP3, PLA2G2A, PLAU, PLAUR, PLSCR1, PMAIP1, POLD1, POU5F1, PRDX1, PRKCQ, PRKD2, PSMB9, PTAFR, PTPN6, PYY, RASGRP4, RCC1, RFWD3, RGN, RHOD, RLN2, RREB1, S100A10, SCN5A, SDC4, SEMG1, SERPINE1, SFRP1, SFRP2, SGO2, SIX4, SLC34A2, SMO, SNAI1, SOX15, SPINK2, ST14, SYCP1, TBX3, TBXT, TEK, TGFBR2, TJP2, TJP3, TLR3, TNFRSF8, TNNC1, TOP2A, TRPV4, TWIST2, UGT3A2, USH1C, VILL, WNT3A, XIRP2, YAP1, ZC3H12A
Column: mmc2.xlsx-Table_S1B-Unnamed_60

Genes (179): ABCG2, ABI3, ADM2, AGTRAP, ANGPTL4, ANKRD1, APOBEC3B, APOBEC3G, ARHGEF19, ARHGEF5, ASPM, AURKB, BCL6B, BIRC7, CAV1, CCNB1, CD1D, CD300A, CD34, CD4, CD40, CD52, CD72, CD74, CD79B, CD9, CDK1, CDK2, CDX4, CENPF, CENPN, CHEK1, CHST4, CLDN4, CMKLR1, COBL, COL1A1, CRIPTO, CTCFL, CTSC, CTSH, CXCL12, DDX60, DHRS3, DMRTA1, DNMT3L, DPEP1, DSC2, E2F1, E2F7, E2F8, EMP2, EMX1, EPAS1, ERBB2, ETS1, F11R, FANCI, FBLN1, FGFBP1, FLNA, FOXD1, GINS2, GJB3, GLI1, GPSM3, GTSE1, H1-5, HASPIN, HLA-DOA, HLA-DPB1, HLA-DQB1, HLA-DRB1, HLA-G, HPN, HTATIP2, HTR7, ICAM1, ICOSLG, IL18, IL22RA1, IL23A, IL2RB, IL6, INPP5D, ITGB4, KDF1, KIF18B, KIF20B, KIF23, KIF2C, KIFC1, KLHL4, KLK5, KLK8, KNTC1, LAMC2, LBP, LCK, LDHA, LTBR, LYN, MIS18BP1, MPZL2, NCAPD2, NDC80, NHERF1, NLRP2, NLRX1, NMRK2, NODAL, NUP37, OSMR, OVOL2, PCNA, PCOLCE, PDPN, PF4, PHLDB2, PIK3R6, PLA2G2A, PLAG1, PLAUR, PLEKHG6, PLK4, PLSCR1, POLD1, POLE2, POU5F1, PPP1R13L, PRDX1, PRG2, PRKCH, PSMB8, PTAFR, RARG, RASGRP4, REST, RFWD3, SACK1D, SEMG1, SERPINE1, SFRP1, SFRP2, SGO2, SLC26A8, SLC39A4, SLCO4C1, SMAD6, SNAI1, SOD3, SPINT1, SPN, SSTR5, STRA6, STXBP2, SYK, TEK, TFAP2C, TGFBI, TGFBR2, TGIF1, TINAGL1, TLR3, TMC1, TMEM102, TNFRSF12A, TNFRSF8, TNNT1, TNS4, TRIM38, TRPV4, USH1G, USP43, VAMP5, WNT16, ZBTB7B, ZC3H12A, ZC3HAV1
Column: mmc2.xlsx-Table_S1B-Unnamed_61

Genes (175): AJUBA, ANKRD1, AP1M2, ARAP1, ASPM, AURKA, AURKB, BORA, CA9, CALHM1, CCNE1, CD300A, CD34, CD4, CD40, CD70, CD74, CD9, CDC20, CDH1, CDH3, CDK2, CENPK, CENPM, CHEK1, CKS1B, CLEC7A, CLSPN, CMKLR1, COL14A1, COL18A1, COL1A2, CSPG4, CTHRC1, CYBA, DIAPH2, DNMT3L, DOCK2, DSC3, E2F1, ELF3, EMP2, EPAS1, EPHA1, EPHB4, ERG, ETS1, F2RL1, FAM111A, FANCI, FBLN2, FCGR2A, FEN1, FLNA, FLT1, FOXA2, FZD5, GAL, GATA5, GJA1, GLI1, GNA14, GPATCH4, GPSM3, GRB7, GRHL2, GTSE1, HASPIN, HFE, HLA-DPA1, HLA-DQA1, HLA-DRB5, HLA-G, HMGA2, HMGN5, HMSD, HTATIP2, IKZF3, IL17RC, IL23A, IL4R, IL6, INPP5D, IRF4, IRF8, ITPR2, KANK2, KIF14, KIF23, KNL1, LAMC1, LCK, LDHA, LIN28A, LOXL2, LYN, MARVELD3, MPZL2, MSC, MYL12A, MYO18B, MYOCD, NCR1, NLRP2, NRK, NRN1L, ORM2, OSMR, P2RY2, PACSIN3, PAWR, PDCD1, PERP, PF4, PF4V1, PHLDB2, PLAG1, PLAU, PLD2, PLEKHG4, PMAIP1, POLE2, POU5F1, PRIM2, PRKCQ, PRKD2, PROCR, PRSS21, PSMB9, PTER, PTPN6, RAB17, RARRES2, RASGRP4, RCC2, REST, RHOD, RLN2, RNF135, S100A10, SCNN1B, SEMG1, SERPINE1, SGO2, SHC1, SIT1, SKA3, SLC26A8, SLC39A1, SMO, SNAI1, SPINT1, SPN, SSH3, ST14, STIL, TACSTD2, TBX3, TERF1, TESMIN, TFAP2C, TGFBR2, TGFBR3, TNFAIP6, TNNC2, TNNT2, TOP2A, TRIM25, TRPV4, UBE2C, UNG, USH1C, VIL1, ZC3HAV1, ZFP57
Column: mmc2.xlsx-Table_S1B-Unnamed_62

Genes (178): ABI3, ADAMTS16, ANGPTL4, ANKRD1, ANLN, APOBEC3D, APOBEC3G, ARPC1B, ASB9, AURKA, AURKB, B4GALT1, BCL2L12, BNIPL, BORA, CATSPER4, CCL26, CCL28, CCN1, CCN2, CD1D, CD40, CD70, CD74, CDC25C, CDC42BPG, CDH1, CDK1, CDK18, CDX4, CECR2, CIDEB, CKS2, CMKLR1, CMTM7, CNN2, COL18A1, COL1A1, CRIPTO, CRLF1, CSPG4, CTSV, CXCL1, CXCL6, CYBA, DDX60, DIAPH2, DPP4, DSC2, DSG2, E2F7, EBI3, EMP2, ENPP1, EPAS1, EPB41L2, ERBB2, ETS1, EXO1, FBN2, FES, FZD5, GAPDHS, GATA5, GATA6, GJA1, GJB2, GLI1, GPC3, GRB7, GRHL2, GTF2H2C_2, HAPLN4, HASPIN, HCK, HELLS, HLA-DMA, HLA-DPB1, HLA-DQB1, HLA-DRA, HLA-G, HMGN5, HSH2D, HSPG2, ID3, IL17RC, IL18, IL23A, IL6, ITGA1, ITGAX, KANK2, KDF1, KDR, KIF14, KIF20B, KLK4, KLK5, LITAF, LOXL2, LYN, M1AP, MAD2L1, MARVELD2, MCM10, MELK, MNS1, MPZL2, MYO18B, NECTIN4, NLRP10, NLRP12, NLRP2, NRN1L, NTF4, NUF2, NUSAP1, OVOL1, P2RX2, PAWR, PCLAF, PDE6G, PDPN, PF4V1, PGR, PHLDB2, PIF1, PIMREG, PLA2G3, PLAU, PLK4, PLS1, PLSCR1, PLXND1, POLQ, POU5F1, PPP2R1B, PRKCQ, PROCR, PTAFR, RAB13, RAD51, RARRES2, RCC2, RFWD3, RGN, RNF212, RRAS, SCNN1G, SDC4, SERPINA5, SERPINE1, SFRP1, SHC1, SKA1, SKA3, SNAI1, SPINK1, STIL, STXBP2, TACSTD2, TBXT, TEK, TGFBR2, TGFBR3, TGIF1, THOC6, TLR2, TNFRSF1B, TNFSF15, TNS4, TPM2, TRIM6, TRIML2, TRIP10, TRPV4, WNT3A, ZBTB7B
Column: mmc2.xlsx-Table_S1B-Unnamed_63

Genes (165): ADAMTS19, ADAMTS4, AGTRAP, APOBEC3D, APOBEC3F, ARHGAP11A, ASPM, ATP8B1, AUNIP, AURKA, BORA, CCN2, CD40, CD52, CD53, CD70, CD74, CD9, CDC6, CDH1, CDH3, CDK2, CENPA, CES1, CFTR, CIDEB, CLEC4D, CLEC6A, CMKLR1, COL14A1, COL1A1, COL1A2, CR2, CRIPTO, CTCFL, CTSC, CXCL3, CYP11A1, DLGAP5, DPPA3, DSCC1, DSG2, DSP, DYNAP, E2F7, EBI3, EMP2, EMP3, EMX1, EPAS1, EPHA1, ESCO2, ESPL1, ESPN, ETS1, EXO1, F2RL1, FANCI, FCGR2A, FLNA, GATA6, GCGR, GINS4, GJA1, GJA5, GLI1, GNA14, GRB7, HCK, HFE, HHEX, HLA-DOA, HLA-DQA1, HLA-DRA, HLA-DRB1, HPSE, HSPA1A, IDO1, IFITM2, IL23A, IL6, INPP5D, IQGAP3, ITGA2, IZUMO1, JAML, KANK2, KDR, KIF11, KIF14, KIF20B, KIF2C, KLK8, LBP, LGR6, MAD2L1, MEI4, MGME1, MIS18BP1, MPZL2, MYL12A, MYL7, NANOG, NEK8, NLRP12, NMI, NUP37, NUSAP1, OVOL2, P2RX2, PAWR, PDCD1, PF4, PKN3, PLA2G2A, PLEKHF1, PLEKHG3, PMAIP1, POU5F1, PRIM2, PRKCQ, PRM1, PRRX2, PTPN6, PTTG1, PZP, RAB13, RARRES2, RFWD3, RHBDF1, ROR2, RREB1, SDC4, SERPINB9, SFN, SFRP2, SHC1, SIX4, SOX15, SOX17, SPAG5, SPINK2, STRA6, SYK, TBX3, TEK, TEX15, TGFBR3, THOC6, TLR2, TNFRSF12A, TNNC1, TNNC2, TOM1L1, TP73, TPX2, TRIM38, TRIM6, TRIP6, TUBD1, UACA, UNG, VAV1, VWF, YAP1
Column: mmc2.xlsx-Table_S1B-Unnamed_64

Genes (165): ADAMTS1, ADM2, AJUBA, ANKRD1, ANLN, APLF, ARHGEF16, BATF2, BCL6B, C1orf210, CALHM1, CAPN11, CARD11, CASP6, CCL26, CCN2, CD4, CD74, CDC25C, CDC6, CDH1, CDH3, CDH5, CDK1, CENPA, CENPF, CENPW, CER1, CGNL1, CHEK1, CLCNKA, CLDN7, CLSPN, CMTM7, COL1A1, COL27A1, CRIPTO, CRLF1, CST1, CTSH, CTSV, CXCL1, CXCL12, DIAPH2, DOCK2, DPP4, DSP, E2F1, EAF2, EMP2, ENPP1, EPAS1, EPHB4, ERBB2, ESPN, F2RL1, FANCI, FCGR2A, FOLR1, FOXA2, FREM1, FZD5, GAPDHS, GATA6, GDF3, GJA3, GLI1, GRB7, HASPIN, HCK, HCLS1, HLA-DMA, HLA-DPA1, HLA-DQB1, HLA-DRB1, HLA-DRB5, HMGA1, HPN, HPSE2, IL18, IL23A, IL6, IRAK3, IRF4, IRF8, ITGA5, ITIH5, KIF2C, LAMC1, LCK, LDHA, LIF, LITAF, LMOD1, LRMDA, LXN, MCM10, MCM8, MICA, MYL12A, MYL9, NDC80, NHERF1, NLRX1, OCLN, OIP5, OPTC, P2RY2, PAWR, PDPN, PF4, PF4V1, PIK3CD, PIK3R6, PKLR, PLAUR, PLD2, PLK1, PLSCR1, PLXND1, POLD1, POLR3G, POU5F1, PPP1R13L, PRIM2, PRKCH, PRKD2, PRM1, PRRX2, PSMB8, PTAFR, PTPN6, RARG, RCC1, RRAS, RSPO1, SERPINA5, SERPINB3, SERPINB4, SFRP1, SIGIRR, SLC16A1, SMC4, SOX17, SPN, ST14, TAGLN, TCF7L1, TEK, TERF1, TK1, TNFRSF8, TNFSF15, TRIM15, TTLL6, TYMS, UNG, UPK1B, USP44, VAV1, VCL, YAP1, ZBTB7B, ZC3H12A, ZFP42
Column: mmc2.xlsx-Table_S1B-Unnamed_65

Genes (162): ADAMTS1, AP1M2, APLF, APOBEC3F, ARHGEF16, ARPC1B, AUNIP, B4GALT1, BORA, BRIP1, CALHM1, CASP8, CCL26, CCN2, CD2AP, CD300A, CD33, CD79B, CDC20, CDCA5, CDCA8, CDH5, CDK1, CDK2, CENPF, CHEK1, CHEK2, CLCNKB, CLDN23, CLDN7, CNN2, COL14A1, COL1A2, CRIPTO, CST6, CTSC, CXCL1, CXCL12, CXCL3, CXCL6, CYBA, CYP11A1, CYTL1, DDX60, DPEP1, DSG2, DSN1, E2F7, ECT2, EMP2, ENPP1, EPHA1, EPHB4, ERBB2, ETS1, F11R, FAM20A, FCGR2A, FEN1, FES, FGF19, FLNA, FOXD1, FOXM1, GDF3, GJA1, GJA4, GJC1, GNA14, H2AZ1, HELB, HERC5, HFE, HLA-DOA, HLA-DPB1, HLA-DRB5, HLA-G, HMGA1, HPSE, HSD11B2, HSPA1A, ICAM1, ICOSLG, ID1, IFITM3, IGF2BP1, IKBKE, IL4R, IQGAP3, ITGA2, ITGAM, JAML, KIF14, KIF20B, KLF1, KNTC1, LAMC2, LCK, LIN28A, LOXL2, LYN, MAD2L1, MAP7D3, MARVELD3, MCOLN3, MMP25, MPZL2, MYO18B, NCAPH, NEIL3, NEXN, NHERF1, NRK, NUP37, PAWR, PCNA, PDCD1, PDPN, PF4V1, PGR, PIK3R6, PLAU, PLK1, PMAIP1, POLE2, POLR3G, POU5F1, PPP1R13L, PRKCQ, PRKD2, PRM1, PROK2, PSMB9, RAPSN, RARG, RREB1, RRM2, SFRP1, SFRP2, SHC1, SINHCAF, SLC16A1, SLC5A8, SPINT1, SPN, STIL, TEK, TERF1, TFAP2C, TINAGL1, TJP2, TJP3, TLR3, TNFRSF1B, TNFRSF8, TNNC1, TNNT2, TPX2, VASP, VAV1, VIL1, WNT3A
Column: mmc2.xlsx-Table_S1B-Unnamed_66

Genes (167): ABI3, ADAMTS1, ADAMTS20, ADM2, ANLN, ASF1B, ATP8B1, AURKA, AURKB, B4GALT1, BAIAP2L1, BANK1, BATF2, BRIP1, CATSPER4, CCN2, CDC25C, CDCA8, CDH1, CDK1, CDK2, CDT1, CDX4, CENPH, CEP152, CEP55, CHMP4C, CLEC7A, CMKLR1, CMTM7, COBL, COL1A1, CTHRC1, CTSC, CTSH, CTSV, CXCL1, CXCL3, CXCL6, CYP11A1, CYTL1, DBF4, DOCK5, DPP4, DSC2, E2F1, E2F7, E2F8, EBI3, ECSCR, EGLN3, EPHB4, ERBB2, ESPL1, ETS1, EVPL, EZR, F2RL1, FGF19, FLNA, FLT1, FOLR1, GATA6, GDF3, GJA1, GJA5, GPC3, HCK, HCLS1, HERC5, HHEX, HLA-DPA1, HLA-DQA1, HLA-DRA, HLA-G, HMGN5, HNF4G, HSPG2, HTR1D, ICAM1, ICAM2, IGF2BP3, IL21R, IL4R, IL6, ITGAM, ITGAX, KCNK6, KIF23, KLK6, KNTC1, LBP, LCN2, LYN, MCM10, MNS1, MUC5B, NHERF1, NLRP10, PAQR5, PAWR, PDCD1, PF4, PGR, PHLDB2, PIF1, PIK3CD, PKN3, PLD2, PMAIP1, POU5F1, PPP2R1B, PRDX1, PRKCQ, PRKD2, PRRX2, PTAFR, PTPN6, PTTG1, RASGRP4, RECQL4, REST, RFWD3, RIPK4, RMI2, RNF135, RRAS, RREB1, S100A10, SCN5A, SERPINB9, SERPINE1, SFRP1, SFRP2, SIM1, SIT1, SKA1, SLC16A1, SLC52A3, SLC5A8, SLC7A8, SPN, TBX3, TCF7L1, TEAD4, TEK, TERT, TFPI2, TGFBR2, TJP3, TMEM102, TNNT1, TPSD1, TRAF5, TRAIP, TRIM38, TRIP10, TRPV4, TSACC, USH1C, USP44, VASP, VIL1, XIRP2, ZFP36, ZIC2, ZWINT
Column: mmc2.xlsx-Table_S1B-Unnamed_67

Genes (166): ADAMTS16, ANKRD1, ANLN, APOBEC3B, APOBEC3C, ARPC1B, ARTN, ASPM, ATAD5, ATP8B1, AURKB, C1RL, CATSPER4, CCL26, CCN1, CD40, CDC20, CDH1, CDH3, CDK18, CDX4, CHST4, CLCNKA, CNN2, COL18A1, COL1A1, CTCFL, CTHRC1, CTSH, CTSV, CXCL1, CXCL3, CXCL5, CXCL6, DAZL, DDX39B, DDX60, DLGAP5, DSC3, E2F7, E2F8, ECSCR, EMP2, ENPP1, EPAS1, ERBB2, ERCC6L, ESPL1, ETS1, F2RL1, FAM111A, FANCD2, FBLN1, FGF21, FOLR1, FOSL1, FOXA2, FOXM1, GATA5, GATA6, GINS4, GJA1, GJA5, GJB2, GLI1, GPC3, GPC4, HASPIN, HK2, HLA-DPA1, HLA-DPB1, HLA-DQB1, HLA-DRB1, HMGN5, HTR7, ICAM3, IKBKE, IL18, IL22RA1, IL6, IQGAP3, IRF6, ITPR2, JAML, KDR, KIF14, KIF20B, KLK8, LCN2, LGR6, LIN28A, MAMDC2, NDC80, NLRP10, NLRP2, NLRX1, OVOL2, PAPLN, PAQR5, PCOLCE, PCSK9, PF4, PF4V1, PGR, PIK3CD, PIK3R6, PKP1, PLA2G2A, PLAU, PLAUR, PLD2, PLK4, POLD1, POU5F1, PRKCH, PRKCQ, PRKD2, PUS1, RAB13, RCC1, RCC2, RHOD, RREB1, RRM2, S100A11, SERPINB9, SERPINE1, SFN, SFRP1, SFRP2, SHC1, SIGIRR, SIX1, SIX4, SKA1, SLC2A9, SLC34A2, SPN, SYK, TBXT, TCF15, TCF7L1, TESK2, TFAP2C, TGFBR2, TGIF1, TJP2, TLR2, TNNT2, TPM2, TRPV4, TSPYL5, TTK, TUBD1, TYMS, UACA, USP18, VAV1, VCL, VIL1, VWF, ZBTB7B, ZC3HAV1, ZFP42, ZIC3, ZWINT
Column: mmc2.xlsx-Table_S1B-Unnamed_68

Genes (160): ADAMTS16, ADM2, AHSP, APLF, ARHGEF39, ARPC1B, AURKA, AURKB, CATSPER4, CAV1, CCL26, CCL28, CCN2, CCR8, CD300A, CD40, CD74, CDCA3, CDH5, CEP55, CER1, CFTR, CHEK1, CHMP4C, CLCNKB, CLEC4D, COL18A1, COL1A1, COL1A2, COL27A1, CSPG4, CTSZ, CXCL12, CXCL3, CYBA, DDB2, DOCK2, DOCK5, DSG2, DYNAP, ECSCR, EMP2, EPAS1, EPHB4, ERBB2, ERCC6L, ESCO2, EZR, F2RL1, FBLN1, FCGR2A, FLT1, FOXA3, FPR2, GATA6, GINS2, GINS4, GJB3, GLI1, GPC3, GPSM3, GRHL2, GTSE1, HAUS8, HCK, HFE, HLA-DPA1, HLA-DPB1, HLA-DQA1, HLA-DRB5, HMGA2, HPSE, ICAM1, ICAM4, IDO1, IKBKE, IL15RA, IL18, IL23A, IL4R, IL6, ITPR3, KDR, KIF14, KIF20A, KIF20B, KLK5, LCK, LDLRAP1, LHCGR, LITAF, LYN, MCM10, MEI4, MICA, MYOCD, NCAPG2, NEK8, NEXN, NHERF1, NLRP12, NUF2, OVOL2, PCK2, PDCD1, PDPN, PF4, PIK3CD, PIMREG, PKP1, PLAU, PLAUR, PMAIP1, PODXL, POLE2, POLR3G, PRIM2, PTAFR, PTPN6, PTTG1, RARG, RASGRP4, RCC1, RCC2, REST, RNF135, RRAS, RSPO1, S100A10, SCN5A, SCNN1A, SERPINA5, SERPINB3, SETSIP, SFN, SFRP2, SIPA1, SIX4, SLC26A6, SLC34A2, SOX17, ST14, STRA6, STXBP2, TBXA2R, TEAD4, TERF1, TGFBR2, TMPRSS2, TNFRSF12A, TOM1L1, TOP2A, TP73, TRPV4, TULP1, UGT3A2, USP44, WDHD1, WNT3A, ZIC5
Column: mmc2.xlsx-Table_S1B-Unnamed_69

Genes (158): ACAP1, ADAM33, ADAMTS1, ADAMTS19, ARHGEF39, ASPM, AURKA, BAIAP2L1, BCAM, BCL6B, BORA, C1orf210, CCN1, CCN2, CCR8, CD300A, CD74, CDK2, CENPA, CHEK1, CHEK2, CLDN19, CMKLR1, CNMD, COBL, COL18A1, COL1A1, CRIPTO, CRLF1, CSPG4, CTSV, CXCR2, CYTL1, DBF4, DSCC1, DSP, E2F1, E2F7, EPHA1, ETS1, EZR, F11, F11R, FANCA, FBLN1, FCGR2A, FES, FGF19, FGF4, FLNA, FOLR1, FOXM1, GINS1, GINS4, GJB2, GJB7, GRHL2, HHEX, HLA-DMA, HLA-DPB1, HLA-DQA1, HLA-DQB1, HLA-DRA, HLA-G, HMGA2, HPN, HPSE, HSD11B2, HSPG2, ICAM1, ICOSLG, IDO1, IFITM3, IL18, IL23A, IL6, IRF4, ITGA1, KANK2, KCNK6, KDR, KIF20A, KIF20B, KIF23, KLF1, KLK5, KLKB1, KNL1, KNTC1, LCK, LHX8, LMOD1, LRAT, LXN, MAP7, MYH14, MYL12A, MYOZ1, NCAPG2, NCR1, NHERF1, NLRP12, NLRP2, NLRX1, NUF2, OVOL2, PAWR, PDCD1, PF4, PGR, PHF11, PIK3R6, PLAG1, PLAU, PLAUR, PLEKHF1, PLK1, POLR3G, PRG2, PRKCH, PRKCQ, PRKD2, PSMB9, PTGS1, RAB17, RASGRP4, RREB1, S100A10, SCNN1B, SERPINB1, SERPINB9, SH2D3A, SLC26A8, SMARCD2, SMO, SPN, STIL, SYK, TBX3, TBXA2R, TBXT, TEK, TERF1, TERT, TESK2, TGFBR2, TGFBR3, TLR2, TNFAIP8, TNFRSF12A, TNFSF15, TPM2, TTK, TUBD1, VASP, VAV1, YAP1, ZC3H12A
Column: mmc2.xlsx-Table_S1B-Unnamed_70

Genes (156): ABI3, AIF1L, ARHGEF39, ASF1B, AUNIP, BIRC7, BORA, C1RL, CALHM1, CARD11, CCL28, CCN2, CCR8, CD300A, CDCA5, CDK1, CENPF, CENPU, CER1, CHEK2, CKS1B, CLEC7A, COBL, COL16A1, COL18A1, CRIPTO, CRLF1, CSPG4, CTHRC1, CTSC, CXCL12, CXCL6, CYBA, CYTL1, DIAPH2, DSP, EBI3, ECT2, ENPP1, EPCAM, ERBB2, ERCC6L, F13A1, F2RL1, FANCA, FANCD2, FBLN1, FGFBP1, FLT1, FOXA2, GDF3, GINS1, GJB3, GJC1, GPX2, GTSE1, HERC5, HFE, HLA-DOA, HLA-DQA1, HLA-DQB1, HLA-DRB1, HPN, HTATIP2, HTR7, ICAM1, ID1, IDO1, IFI30, IFITM3, IGF2BP1, IL23A, IL4R, IRF4, ITGA1, ITGA2, ITGB4, KDF1, KIF20B, KIF2C, KLK7, KNTC1, LCN2, LITAF, LY75, M1AP, MLPH, MMP25, MPZL2, MYL9, NCAPD2, NCR1, NRK, NUSAP1, OSMR, OVOL2, PCLAF, PDE6G, PDPN, PGR, PIK3R6, PLAUR, PLD2, PLK1, PLSCR1, POLD1, POLR3G, POU5F1, PPP1R1B, PRKCQ, PTAFR, PTTG1, PYGM, RASSF6, REST, RHOD, RRAS, RSPO1, RUNX3, SCNN1G, SDC4, SERPINB3, SFRP1, SIX1, SKA1, SOX17, SPAG5, SPINT1, STIL, STRA6, SYDE1, SYK, TACC3, TBXA2R, TBXT, TEAD4, TEK, TGFBR2, TGFBR3, TIE1, TLR2, TMPRSS2, TNFAIP6, TRIM15, TRPV4, TSACC, TUBB6, UCP2, USH1G, USP44, VCL, WEE1, WNT16, WNT3A, YAP1, ZC3HAV1
Column: mmc2.xlsx-Table_S1B-Unnamed_71

Genes (149): ADAMTS20, ARHGEF39, ASPM, CCL26, CCL28, CCN1, CCN2, CCR8, CDCA2, CDH1, CDX4, CENPH, CENPM, CEP152, CKS2, CLDN3, CLDN4, CLEC4D, CLEC6A, CMTM7, CNMD, CNN2, COL1A1, COL21A1, CSPG4, CTSC, CTSH, CXCL12, CXCL5, DDX39B, DLGAP5, DNMT3B, DPP4, ECT2, ENO3, ENPP1, EPB41L2, EPHB4, ERBB3, ETS1, EZR, F2RL1, FANCB, FBLN1, FES, FLT1, FLT3LG, FZD5, GATA6, GDF3, GMNN, HCK, HELB, HELLS, HEY2, HLA-DPA1, HLA-DQB1, HLA-DRA, HLA-DRB5, HMGA2, HSH2D, IFI30, IGF2BP3, IL4R, IL6, INPP5D, IQGAP3, IRF4, ITGA1, ITGA2, IZUMO1, JAML, KDR, KIF2C, KLF1, KLK7, KLKB1, LAMC1, LCK, LDHA, LEFTY2, LIN28A, LMOD1, MEI4, MICA, MLPH, MNS1, MUC5B, MYO18B, NCAPD2, NRK, NUSAP1, ORC6, OSMR, OVOL2, PARPBP, PCLAF, PDPN, PF4, PGR, PIM2, PKP3, PLAU, PLD2, PLS3, PLSCR1, PODXL, PRIM2, PRKCQ, PSMB8, PTAFR, PUS1, PYY, RARG, RASGRP4, RASSF6, SDC4, SERPINB3, SERPINB4, SERPINB9, SERPINH1, SFRP1, SFRP2, SIGIRR, SIX1, SLC7A2, SPN, STIL, STRA6, SYNE4, TBX3, TBXA2R, TCF7L1, TEK, TFPI2, TGFBR2, TLR2, TLR3, TMPRSS4, TNFAIP6, TNFAIP8, TNFRSF12A, TPSG1, TRIP6, TWIST2, VASP, VAV1, VIL1, XRCC2
Column: mmc2.xlsx-Table_S1B-Unnamed_72

Genes (157): A2ML1, ACOT11, AHSP, ANLN, APOBEC3C, APOBEC3F, ARAP1, ARHGAP11A, ARPC1B, AURKA, C1RL, CARD11, CCN2, CCNB1, CD2AP, CDC6, CDCA8, CDK2, CFTR, CGNL1, CHEK1, CHEK2, CKS2, CLDN7, CLEC4D, CLSPN, CMKLR1, COL1A1, COL1A2, CTHRC1, CTSH, CXCL1, CXCL12, CXCL6, CYP11A1, DNMT3B, DOCK5, DSP, E2F8, EPAS1, ERBB2, ETS1, EZR, F2RL1, FCGR2A, FES, FGF4, FLNA, FLT3LG, FOLR1, FOSL1, GAL, GAPDHS, GINS2, GPSM3, GRB7, HELLS, HERC5, HFE, HHEX, HLA-DPB1, HLA-DRA, HLA-DRB1, HLA-G, HMGA1, ICAM1, IL17C, IL18, IL4R, IL6, IQGAP3, IRF4, ITGA2, ITGA5, KIF14, KIF18B, KIF23, KLF1, KLK6, LBP, LCK, LOXL2, LYN, MIS18BP1, MYL9, NCAPD2, NEXN, NHERF1, NLRP10, NUF2, NUSAP1, OIP5, OVOL2, PAPLN, PDPN, PF4, PGR, PIK3CD, PLAU, PLAUR, PLK1, PLS1, PLSCR1, PLXND1, PMAIP1, POU5F1, PPP2R1B, PRKCQ, PRKD2, PRRX2, PSMB8, PSMB9, PTBP1, RAD51, RARG, RARRES2, RCC1, RRAS, SALL4, SDC4, SERPINB3, SFRP2, SIT1, SIX1, SMO, SOX17, SPAG5, STRA6, SYNE4, TBC1D10C, TBX3, TBX6, TBXA2R, TCF15, TGFBI, TGFBR2, TGFBR3, THEMIS2, TLR2, TLR3, TNFAIP6, TNNC1, TOP2A, TPX2, TRABD2B, TRIP6, TUBA1C, UBE2C, VAV1, VIL1, VWF, WNT3A, XIRP2, YAP1, ZC3H12A, ZIC2, ZMYND15
Column: mmc2.xlsx-Table_S1B-Unnamed_73

Genes (156): ABRAXAS1, AFAP1L1, AJUBA, ALX1, ANKRD1, ARPC1B, ASPM, AUNIP, BIRC7, CCL26, CCN2, CCR8, CD248, CDC20, CDC42BPG, CDCA5, CECR2, CENPH, CENPW, CEP152, CHEK2, CKS1B, CLDN23, CLSPN, CNN2, COL17A1, COL1A1, COL1A2, COL4A6, CRIPTO, CTHRC1, CXCL12, CXCL3, CXCL5, CXCL6, CYBA, DDB2, DIAPH3, DNA2, DSC3, E2F1, E2F7, EAF2, EPCAM, ERBB2, ERBB3, ESPL1, ESPN, EZR, F2RL1, FANCD2, FBLN1, FES, FGFR4, FOXA2, FOXM1, FREM2, FZD5, GATA6, GINS3, GPSM3, GRB7, HDAC1, HEY2, HFE, HLA-DQA1, HLA-DRB1, HLA-DRB5, HMGA2, HTATIP2, ICAM1, IDO1, IKBKE, IL6, ITGA5, ITGAD, KANK2, KIF11, KIF18B, KIF20B, KLK1, LCK, LITAF, LYN, MNS1, MUC5B, NCR1, NHERF1, NID2, OVOL1, OVOL2, PACSIN3, PARPBP, PF4V1, PGR, PKLR, PLAG1, PLEKHF1, PLSCR1, PMAIP1, POLD1, POU5F1, PPP2R1B, PRKCQ, PRKD2, PSMB9, PTAFR, PTBP1, PTK6, PTPN6, PZP, RAD51, RARG, RASGRP4, RCC2, RCSD1, RFWD3, RREB1, SACK1D, SCNN1A, SEMG1, SERPINB4, SERPINB9, SFRP1, SIGIRR, SIX4, SMARCD2, SMO, SNAI1, SOX17, SPN, SYCP1, TACSTD2, TBC1D10C, TBC1D8B, TBX3, TEK, TERF1, TGFBR3, THEMIS2, TMEM102, TMPRSS2, TNNT2, TOP2A, TPX2, TRAIP, TRIM15, TRIM25, TRIP6, UNG, UPK1B, USH1C, VIL1, WNT3A, ZIC3, ZMYND15
Column: mmc2.xlsx-Table_S1B-Unnamed_74

Genes (154): ADAM33, APOBEC3G, ARHGEF19, ASPM, BANK1, BCL2L12, CARD11, CCN2, CD2AP, CD34, CDCA5, CDH1, CECR2, CENPM, CENPU, CHEK2, CKS2, CLDN7, CLEC6A, CLSPN, CMKLR1, CNFN, COL17A1, COL18A1, COL4A6, CRIPTO, CSPG4, CTSH, CXCL12, CXCL5, CXCL6, CXCR2, DES, DNMT3B, DNMT3L, DOCK2, DSG2, DSN1, ESPL1, ETS1, F11, F11R, F2RL1, FANCI, FCGR2A, FEN1, FGFR4, FLNA, FLT1, FLT3LG, FOXO1, GATA5, GINS1, GMNN, HCK, HDAC1, HHEX, HLA-DQB1, HLA-DRB5, HLA-F, HLA-G, HMCN1, HMSD, HPSE, HSD11B2, HSPA1A, HVCN1, ICAM1, ID3, IFITM3, IKBKE, IKZF3, IL17C, IL17RC, IL18, IL22RA1, IL6, IRF4, ITGAM, KIF23, KIF4A, KIFC1, KLKB1, KRT19, LCK, LCP1, LDLRAP1, LIN28A, LYN, MEI4, MYL9, NANOG, NECTIN4, NHERF1, NUF2, OPTC, PERP, PGR, PHLDB2, PIK3CD, PKP1, PLA2G2A, PLAG1, PLAU, PLEKHG4B, PLK4, PMAIP1, PODXL, POLE2, POU5F1, PRDM14, PRKCQ, PRKD2, PRRX2, PTK6, RARG, REEP4, S100A4, SACK1H, SCNN1B, SERPINB9, SFRP1, SFRP2, SGO2, SHC1, SLC7A8, SMO, SNAI1, SOX17, SPINT1, ST14, SYK, TACC3, TACSTD2, TBXT, TCF7L1, TEK, TEX15, TFPI2, TLR2, TNFAIP6, TNNC1, TOP2A, TPSG1, TRIM15, TRIM38, TRIML2, TRPV4, VASP, VAV1, VIL1, XRCC2, ZIC5, ZWINT
Column: mmc2.xlsx-Table_S1B-Unnamed_75

Genes (150): ADAMTS1, ADAMTS19, ANLN, APLF, ARAP1, ARHGEF5, B4GALT1, BIRC7, CARD11, CCL26, CCN1, CCN2, CD300A, CDCA3, CDCA5, CDH3, CDK1, CECR2, CHAF1A, CHEK2, CLCNKA, CLDN4, CLEC7A, COL16A1, COL17A1, CTHRC1, CTSH, CTSZ, CXCL12, CXCL5, CXCR2, CYBA, DDX60, DOCK2, DPP4, DSN1, E2F1, EBI3, ELL3, ENPP1, EZR, F2RL1, FAM20A, FANCA, FANCD2, FCGR2A, FGFBP1, FLT1, FOXM1, G3BP1, GATA5, GATA6, GCNT1, GDF3, HASPIN, HAUS4, HCLS1, HDAC1, HELB, HERC5, HES3, HEYL, HLA-DMA, HLA-F, HLA-G, HMX2, HPN, HTR1D, ICAM1, ICOSLG, IL23A, IL6, INPP5D, IRF6, ITGA2, ITGAD, ITGAX, KANK2, KIF11, KIF23, KNL1, LAD1, LBP, LCAT, LCP1, LEFTY2, LMOD1, MYL9, NEXN, NHERF1, NLRP12, NRROS, OVOL2, PARPBP, PIK3CD, PIK3R6, PKP1, PLAG1, PLAU, PLD2, PLEKHF1, PLK4, PLS1, PLSCR1, POC1A, PODXL, PRDM14, PRKCH, PRKD2, PRSS35, PTPN14, PTPN6, RAB34, RAD51, RARRES2, RAX, REST, RRAS, RREB1, SACK1H, SCNN1G, SDC4, SEMG1, SERPINB3, SERPINB4, SERPINB9, SFRP1, SFRP2, SIX1, SKA1, SLC7A8, SNAI1, SOX17, SPN, SYK, TBC1D10C, TEAD4, TEK, TESK2, TFAP2C, TGFBI, TJP3, TLR3, TNNT2, TP73, TRIM6, TRIP6, VCL, VILL, WNT3A
Column: mmc2.xlsx-Table_S1B-Unnamed_76

Genes (150): ARHGEF19, ASF1B, AURKA, B4GALT1, BCL2L12, CCL26, CCN1, CCN2, CCR8, CD2AP, CDH1, CDH5, CDT1, CDYL, CENPI, CENPN, CFTR, CKS2, CLCNKB, CLDN3, CLDN7, CLEC7A, CNN2, COL16A1, COL17A1, COL1A1, CRIPTO, CTSH, CTSV, CXCL12, CYBA, DNA2, DOCK2, DOCK5, DPP4, ECT2, ELF3, ELL3, EMP2, ERBB2, F11R, F2RL1, FA2H, FANCD2, FES, FGF19, FGF4, FLNA, FLT3LG, FOLR1, FOXO1, FZD5, GDF3, GJA1, HDAC1, HERC5, HEY2, HLA-DOA, HLA-DRA, HLA-G, HPN, HPSE2, HTR7, ICOSLG, IFITM2, IL17C, IL23A, IL4R, IL6, IQGAP3, IRAK3, ITGA1, ITGA5, ITGAM, ITGB4, KANK2, KIF11, KIF20B, KIFC1, KLK5, KLK6, KNTC1, LAMC1, LCK, LDHA, LEFTY2, LIN28A, LYN, MAP7D3, MARVELD3, MCM8, MEI4, MELK, MYL12A, NFE2L3, NLRP12, NUP37, PAPLN, PIF1, PIK3CD, PIK3R5, PKP1, PLA2G2A, PLA2G3, PLAUR, PLEKHG6, PLK1, PLK4, PODXL, POU5F1, PPP1R1B, PRKCQ, RARG, RDH8, RNF212, SACK1H, SCN5A, SFRP1, SFRP2, SHC1, SIT1, SKA3, SLC2A9, SLC7A2, SMC4, SMO, SPINT1, SPN, SSH3, SSTR5, ST14, TFAP2C, TGFBR2, THOC6, TJP2, TJP3, TLR2, TOP2A, TP73, TRIM54, TRPV4, TTK, TWIST2, USH1C, USP44, VASP, VAV1, VIL1, WNT3A, ZC3H12A
Column: mmc2.xlsx-Table_S1B-Unnamed_77

Genes (149): AHSP, ANKRD1, APLF, ASPM, B4GALT1, BATF2, BORA, CCN1, CDH3, CDK2, CENPU, CHAF1A, CHTF18, CLDN19, CLDN3, CLEC4D, CLRN1, CMKLR1, COL14A1, COL17A1, COL18A1, COL1A1, COL1A2, COL21A1, CR2, CRIPTO, CSPG4, CTCFL, CXCL12, CXCL6, CXCR2, CYP11A1, DMRTA1, DNMT3B, DSG2, E2F8, EMX1, EPHA1, ERCC6L, EZR, F11, F11R, FBLN1, FGF4, FLT1, FOSL1, FOXM1, G3BP1, GAL, GATA5, GATA6, GDF3, GJA1, GJA5, HDAC1, HLA-DPA1, HLA-DRB1, HTRA3, ICAM1, ID3, IFITM2, IL17C, IL23A, IL6, IQGAP3, IRF8, ITGA2, ITGAX, KDR, KIF14, KIF20B, KIFC1, KLF1, KLKB1, KNL1, KNTC1, LIN28A, MAD2L1, MLPH, NANOG, NCAPG2, NDC80, NLRX1, NUP37, PAPLN, PARPBP, PCLAF, PDPN, PF4, PHLDB2, PIK3R5, PKN3, PLA2G2A, PLA2G3, PLAG1, PLAUR, PLEKHG4, PLXND1, PMAIP1, PODXL, PPP2R1B, PRIM2, PRKCQ, PROCR, PSMB8, PTAFR, RCC2, RECQL4, REST, RHOD, RLN2, RNF144B, SCNN1A, SEMG1, SFRP1, SHC1, SKA3, SLC26A6, SLC39A1, SOX15, SPINT1, STIL, SYCP1, SYK, TEK, TERF1, TESK2, TGFBR2, TGFBR3, THOC6, TJP2, TJP3, TLR3, TMEM102, TNFAIP8, TNFRSF12A, TNFRSF1B, TP73, TRIM6, TUBA4A, TWIST2, USP44, VAV1, VCL, VILL, VWF, WNT3A, XIRP2, ZBTB7B
Column: mmc2.xlsx-Table_S1B-Unnamed_78

Genes (144): ABCG2, ANKRD1, AP1M2, ASPM, AURKA, CARD11, CATSPER4, CCN2, CDH5, CLEC4D, COL14A1, COL1A1, COL1A2, COL4A6, CP, CTSH, CXCL5, CXCL6, CXCR2, CYBA, CYP11A1, DLGAP5, DMRTA1, DNMT3B, DSP, E2F1, ELF3, EPHB4, ERBB2, ESPN, F13A1, FES, FGF19, FGF4, FGFR4, FLT1, FLT3LG, FOXA2, FOXO1, FZD5, GAL, GATA5, GATA6, GCNT1, GINS1, GJA1, GNA14, GPC3, HAUS8, HCK, HDAC1, HEY2, HLA-DPB1, HLA-DRB5, HSPA1A, HSPG2, ICAM1, ID3, IFITM3, IKBKE, IKZF3, IL15RA, IL17RC, IL18, IL23A, IL6, ITGA5, JAML, KANK2, KCNK6, KDR, KNL1, KRT8, LAMC2, LBP, LYN, M1AP, MARVELD2, MCM8, MEI4, MICA, MYH14, NLRP12, NLRP2, NUSAP1, PABPC1L, PAQR5, PDPN, PF4V1, PIEZO1, PLAG1, PLAU, PLAUR, PLD2, PLEKHG3, PLS1, PLSCR1, PLXND1, PODXL, POLR3G, POU5F1, PPP1R1B, PPP2R1B, PRKCH, PRKD2, PSMB9, PTTG1, PZP, RAD51, RHOD, RINL, RLN2, SACK1H, SALL4, SERPINB3, SFRP2, SHC1, SLC2A4, SLC39A1, SMAD6, SMC4, SMO, SP110, SSH3, SYK, TACSTD2, TBXT, TERT, TGFBI, TGFBR2, TGIF1, TIE1, TNFAIP8, TRAIP, TTK, TTLL6, USH1C, VASP, VCL, VWF, WNT3A, ZC3H12A, ZC3HAV1, ZMYND15
Column: mmc2.xlsx-Table_S1B-Unnamed_79

Genes (136): ADAMTS1, ADAMTS4, AJUBA, ALX1, ARPC1B, BIRC7, CARD11, CCN1, CCN2, CDCA2, CECR2, CENPU, CHAF1A, CHMP4C, CIDEB, CLDN4, CNN2, COL1A2, CRLF1, CSPG4, CXCL12, CXCL5, CXCR2, CYBA, DBF4, DDX60, DIAPH2, DLGAP5, DOCK8, DYNAP, EBI3, EMP2, EMX1, EPB41L2, ERBB2, ESPL1, ETS1, EZR, F2RL1, FAM111A, FGFBP1, FLNA, FOLR1, FOXA2, FOXO1, GAL, GATA5, GATA6, GDF3, GJC1, GLI1, GPC3, GPSM3, H1-3, HLA-DQA1, HLA-DRB1, HLA-G, HPSE, HSPA2, ICAM1, ICOSLG, ID3, IDO1, IFI30, IL18, INPP5D, IQGAP3, ITGA2, ITGA5, ITGAM, ITPR3, KDR, KIF23, KLK5, KRT19, LCK, MICA, MYL12A, NANOG, NCAPG, NDC80, NEXN, PABPC1L, PCNA, PDPN, PGR, PHLDB2, PIEZO1, PIK3R6, PIMREG, PLAU, PLD2, PLK1, PODXL, PRKCH, PRKCQ, PRKD2, PROK2, PRRG2, PSMB8, PTK6, RARG, RAX, RCC2, REST, RFWD3, SCN5A, SEMG1, SFRP1, SFRP2, SIX4, SKA3, SNAI1, SP110, SPN, SSTR5, SYK, TACC3, TBXA2R, TEK, TGFBR2, TGIF1, THOC6, TNFAIP2, TNFAIP8, TNFRSF12A, TNFSF15, TNNC1, TOM1L1, TRIM38, TRIM54, TUBA4A, UCMA, VIL1, VRK2, VWF
Column: mmc2.xlsx-Table_S1B-Unnamed_80

Genes (143): ADAMTS16, AURKA, B4GALT1, CCN1, CCN2, CDCA8, CDYL, CHMP4C, CLDN3, CLDN4, CLEC4D, CLEC7A, CNN2, COL16A1, COL1A1, COL27A1, CXCL12, CXCL6, DDB2, DDX60, DNMT3L, DOCK2, DSCC1, E2F1, E2F7, ELL3, EPAS1, EPCAM, ERBB3, ERG, ESPL1, ETS1, EVPL, EZR, FBLN1, FES, FLT1, FZD5, GDF3, GJA1, GPX2, GRHL2, GTSE1, H1-5, HAUS4, HDAC1, HEYL, HFE, HHEX, HLA-DQB1, HLA-DRB5, HTATIP2, ICAM1, ID3, IDO1, IL18, IL23A, IL2RB, IL4R, IL6, IRF4, ITGA1, ITGA2, ITGA5, ITGAX, KIF14, KIF20A, KIF20B, KIF23, KIF2C, KLKB1, KNTC1, KRT19, LCK, LDLRAP1, LLGL2, LOXL2, LYN, MACC1, MAD2L1, MPZL2, MSC, MYOCD, NCR1, NFE2L3, NLRP12, NRK, P2RX2, PDPN, PIM2, PKLR, PLK1, PLSCR1, PODXL, POU5F1, PPP2R1B, PRDM14, PRKCH, PRKCQ, PRKD2, PSMB8, PSMB9, PTAFR, PTPN6, RAD51, RARRES2, RCC2, RDH8, REST, RNF212, RYR1, SALL4, SFRP2, SIGIRR, SIT1, SIX1, SIX4, SNAI1, SPAG5, SPIB, SPINK1, SPINT1, SPN, ST14, SYK, SYNE4, TACSTD2, TAGLN, TCF7, TEK, TLR2, TNNT2, TOM1L1, TRIM25, TRIM38, TSACC, TUBA4A, TUBD1, UNG, VAV1, WEE1, ZIC3, ZMYND15
Column: mmc2.xlsx-Table_S1B-Unnamed_81

Genes (136): ADAMTS1, ANGPTL4, APOBEC3F, APOBEC3G, ASF1B, AURKA, B4GALT1, BARX1, BEST2, CCN1, CCN2, CD177, CD300A, CDCA8, CLDN3, CLDN7, CLEC4D, CMTM7, COBL, COL16A1, COL9A1, COL9A3, CRLF1, CRYGD, CSPG4, CTCFL, CXCL5, CXCR2, DBF4, DDX60, DOCK2, DPEP1, DTL, E2F1, E2F8, ECT2, F11, F11R, FBXO43, FGF21, FGF4, FLNA, FLT3LG, FOLR1, FOSL1, FOXA2, FZD5, GATA6, GCNT4, GJA1, GJA5, HAUS4, HEY2, HHEX, HLA-DMA, HLA-G, HTATIP2, ICAM1, ICOSLG, IL17RC, IL23A, IL6, INPP5D, IQGAP3, IRF8, ITGA2, ITGA5, KDR, KIF20B, LAMC1, LCP1, LDLRAP1, MCM8, MYH14, MYL12A, MYL9, NANOG, NECTIN4, NFKBIZ, NLRP12, NUF2, OCLN, PERP, PF4, PLA2G3, PLAU, PLAUR, PLK1, PLK4, PLSCR1, PLXND1, PMAIP1, POLD1, POLR3G, PRKCH, PRKCQ, PRKD2, PROK2, PSMB9, PTAFR, PTGS1, RAB13, RASL12, REST, RFWD3, RNF135, RRAS, RSPO1, SCN5A, SDC4, SEMG1, SFN, SFRP2, SHC1, SKA3, SLC16A1, SPINK2, SPN, ST14, STXBP2, TCF7L1, TCIRG1, TERF1, TGFBR2, TLR3, TMEM102, TP73, TRPV4, UBE2C, USP43, USP44, VAV1, VCL, VILL, XRCC2, ZBTB42
Column: mmc2.xlsx-Table_S1B-Unnamed_82

Genes (141): ABCG2, ADAMTS1, AGTRAP, ARPC1B, BAIAP2L1, BIRC7, C1orf210, CARD11, CCN2, CDCA3, CDCA8, CENPF, CEP55, CHTF18, CLDN4, CLDN7, COL1A1, COL9A3, CRIP3, CRIPTO, CST6, CTSH, CXCL12, CXCL6, CXCR2, CYBA, CYP2A13, DAZL, DBF4, DIAPH2, DOCK8, EGLN3, EPHA1, EPHB4, ESCO2, FCRL5, FGF19, FGFR4, FZD5, GCNT1, GINS4, GJA1, GJA5, GJB3, GMNN, GRHL2, H2AZ1, HES3, HHEX, HLA-DOA, HLA-DRA, HMGN5, HSPG2, HTATIP2, ID1, IL17C, IL17RC, IL18, IL2RB, IQGAP3, IRAK3, IRF4, ITGA1, ITGA5, ITGAD, ITGB1BP2, ITGB4, JAML, KDR, KIF14, KLF1, KLK4, KLK6, KRT8, LAMC2, LIF, LITAF, LLGL2, NCAPD2, NLRP10, NLRP12, PDPN, PF4V1, PHLDB2, PIK3R6, PIM2, PKN3, PKP3, PLAC8, PLD2, PLK4, PMAIP1, PON3, POU5F1, PPP1R13L, PRG2, PRKCQ, PTAFR, PTK6, PYGM, RAB20, RAB25, RCC2, RHOD, RLN2, RRAS, RREB1, SBK2, SCNN1B, SFN, SFRP1, SHC1, SIX1, SLC22A2, SOX15, SPINK1, SPINT1, STIL, STXBP2, SYK, SYNE4, TACC3, TBXT, TCF7L1, TEAD4, TERF1, TERT, TGIF2, TMEM102, TRIM15, TRIM38, TRIM6, TWIST2, UACA, UNC45B, VASP, VCL, VWF, WDR62, XIRP2, ZFP57
Column: mmc2.xlsx-Table_S1B-Unnamed_83

Genes (133): ANKRD1, APELA, ARHGEF5, BIRC7, CCL26, CCN2, CENPI, CES1, CHEK1, CHEK2, CLDN3, CLEC4D, CNMD, COBL, COL1A1, COL1A2, COL21A1, CP, CSPG4, CTSH, CXCL1, CXCL12, CXCL5, DIAPH3, DNMT3B, DOCK5, E2F8, EAF2, ECSCR, ELL3, ERBB2, ERCC6L, ESPN, FAM20A, FOXM1, G3BP1, GATA5, GFAP, GJB3, GLI1, GPC3, GPSM3, GRHL2, H1-3, HDAC1, HERC5, HEYL, HLA-DPA1, HLA-DRB1, HMGN5, HMX2, HSH2D, HVCN1, ID1, IDO1, IKZF3, IL17RC, IL18, IL23A, IL4R, IRF8, ITGA2, ITGAM, KDR, KIF11, KIF14, KIF18B, KIF23, KLK6, KNTC1, KRT8, LBP, LCK, LCP1, LITAF, LLGL2, LYN, MARVELD3, MELK, MICA, MIS18BP1, MNS1, MTFP1, MYOCD, NCAPH, NLRP12, NLRX1, NRK, PERP, PLA2G3, PLEKHF1, PLK1, POU5F1, PRKCH, PRKCQ, PRKD2, PRRG2, PSMB8, PTK6, RAB25, REST, RFWD3, RHOD, RREB1, RTKN2, RYR1, SCN5A, SCNN1G, SEMG1, SHC1, SIT1, SLC26A8, SMAD6, SMO, SPAG5, SPINK2, SPN, STIL, STRA6, SYK, TBX3, TEK, THEMIS2, TJP3, TNFSF15, TRPV4, UACA, UBE2C, VCL, VIL1, VWF, WEE1, WNT3A
Column: mmc2.xlsx-Table_S1B-Unnamed_84

Paper: PMC5236011 (part 11 of 14)
